Gene lists read by software from the paper's tables and supplementary files (Rummagene). Names were converted to human gene symbols, whatever the organism studied; row order is not kept.

Genes (8): B2M, CCL18, CD163, GAPDH, IL10, IL6, MRC1, UBC
Column: Table1.DOCX-1-Target_gene
Caption: Click here for additional data file

Genes (6): ALPL, B2M, GAPDH, IBSP, RUNX2, UBC
Column: Table1.DOCX-2-Gene
Caption: Click here for additional data file

Genes (8): B2M, CCL18, CD163, GAPDH, IL6, OSM, PTGS2, UBC
Column: Table1.DOCX-3-Gene
Caption: Click here for additional data file

Paper: PMC10319998
